Paper: PMC4227755 (part 1 of 2)
Gene lists read by software from the paper's tables and supplementary files (Rummagene). Names were converted to human gene symbols, whatever the organism studied; row order is not kept.

Column: supp_gku1036_nar-02136-v-2014-File011.xls-B-GRO-seq_DiffExpression-Unnamed_0
Caption: SUPPLEMENTARY DATA
Genes (220): SSR3 MLF2 TAS2R30 DUSP5 IRF1 SLFN11 TGFB2 CAVIN2 SELE LRRC8B SLC25A25 NUAK2 ZNF668 MANF NAB2 GIMAP1 SOCS6 HIVEP2 LRRC24 CDC14A NR1D1 RELB NFKBIZ ABCA6 GBE1 CAV1 ITGAV NT5E SLC12A2 CXCL3 NR4A3 KLF4 MAMSTR GPR146 CRELD1 H3C3 MRC2 DKK1 STX11 PPIB HES6 CHAC1 LRATD2 SH2D3C ZNF521 REL GIMAP8 GIMAP1-GIMAP5 RIPK2 NRCAM FAM124B ATP2B1 IDI1 VCAM1 SDF2L1 ICAM4 NOCT ATP6V0A1 NOS3 STAT1 VSIG2 TWIST1 RALA PDE4D TMEM88 CCL2 ELL2 GLUD2 HEY1 UACA STC1 COL5A2 SCYL1 NDRG4 ELMO3 SCO2 CXCL8 CITED2 ICAM1 PRDM1 TNFAIP3 NR4A2 ICOSLG RALGAPA2 SYVN1 NFIL3 TRIB1 SERPINB2 NFKB2 GIMAP6 CDK6 CRELD2 XBP1 RASSF8 SEMA6D RCAN1 BMP2 KITLG ZFAND2A FLRT2 CLDN7 GARIN4 TMEM107 TFPI2 CLDN5 SIRPB2 EME2 EGR1 ADGRL2 DUSP1 MAP3K8 KRTCAP3 HSP90B1 SULF1 DNAJB11 NFATC2 RFLNB ADAMTS9 HOXA10 PDIA6 CD55 TNFSF10 H2BC14 PTGS2 HLX HYOU1 SPRY4 CNN3 MYZAP FICD ARID5A PTCHD4 SSH1 PKIG PLPP1 MEF2C FKBP2 PAPLN DNAJC3 MALL TMEM255B TMEM81 ADAMTS1 CXCL1 SESN1 FOSL2 RND1 PGF DDIT3 GIMAP7 CDH13 ERLIN2 SLC39A14 EIF2AK3 AGFG2 DNAJB9 IL32 FIGNL1 SOD2 HERPUD1 SLC6A6 HSPA5 GCOM1 ZBTB9 SELENOK SNCAIP CBR3 EGFL7 LGR4 NEDD9 F3 TMEM50B AMIGO3 ATP8B1 SLC17A5 PLAT DKK3 KCNJ2 ABHD2 PDIA3 WFIKKN1 CNKSR3 CDK2AP2 CGNL1 CXCL2 CEBPD GJA4 GPX3 NALF1 CXCR4 HS3ST1 THSD1 VEGFC ITGB8 CELF2 SLC52A2 SAMD4A NDUFA1 NR4A1 MTUS1 ARID5B RNF122 NID2 CDKN1B GPR176 SPSB2 RNASE1 HAGH DSEL TRAF1 GEM TCEAL1 ARHGEF28 ALCAM C2CD4B SEL1L HBEGF GP1BB PDIA4 PER1

Column: supp_gku1036_nar-02136-v-2014-File011.xls-B-GRO-seq_DiffExpression-Unnamed_2
Caption: SUPPLEMENTARY DATA
Genes (215): ITGAV NR1D1 RALGAPA2 CNKSR3 SYVN1 TFPI2 HLX LRRC24 HES6 PTCHD4 PRDM1 PDE4D ALCAM COL5A2 LRATD2 LRRC8B KITLG DNAJB9 CDK6 RELB PAPLN NRCAM THSD1 RND1 CAV1 SDF2L1 MRC2 CHAC1 ADGRL2 CXCR4 PDIA4 SESN1 TNFSF10 SEL1L SLC12A2 BMP2 NR4A3 AMIGO3 SELE ZNF521 PER1 STAT1 MALL TGFB2 ATP2B1 NFATC2 IDI1 PPIB FIGNL1 PDIA3 CDH13 GLUD2 CAVIN2 NDUFA1 DUSP5 FKBP2 SLC17A5 SERPINB2 EME2 RNASE1 CITED2 NOS3 RASSF8 STX11 PDIA6 ZFAND2A GPX3 ATP6V0A1 DUSP1 SLC52A2 SULF1 RNF122 PLAT NFKB2 RALA CCL2 DKK3 HAGH MTUS1 IRF1 GIMAP5 NUAK2 DSEL FAM124B TMEM50B TAS2R30 CGNL1 NR4A2 SIRPB2 TMEM255B NFIL3 VSIG2 TNFAIP3 SPSB2 CXCL3 DNAJB11 HS3ST1 LGR4 CDK2AP2 GIMAP1 TMEM107 EIF2AK3 GIMAP6 PKIG ICAM4 VEGFC GCOM1 NDRG4 ITGB8 NAB2 ADAMTS9 SLFN11 GARIN4 HOXA10 KRTCAP3 CLDN5 SLC6A6 NT5E SSH1 HEY1 KLF4 EGFL7 DNAJC3 ZNF668 NEDD9 CDC14A PTGS2 CXCL2 SELENOK MLF2 UACA CRELD2 F3 MANF ERLIN2 NFKBIZ STC1 SEMA6D SLC39A14 PGF GP1BB ADAMTS1 REL SSR3 AGFG2 SLC25A25 HSPA5 FICD GBE1 GEM NOCT CRELD1 HBEGF HERPUD1 CXCL8 VCAM1 TWIST1 EGR1 PLPP1 CDKN1B CLDN7 IL32 CXCL1 DDIT3 SPRY4 ARID5A FOSL2 C2CD4B HIVEP2 DKK1 GIMAP8 NR4A1 HYOU1 ABHD2 WFIKKN1 XBP1 GPR176 RIPK2 ELMO3 TRAF1 SCYL1 ICAM1 HSP90B1 GJA4 NID2 KCNJ2 RCAN1 ARHGEF28 SNCAIP ABCA6 SAMD4A TMEM81 CEBPD ZBTB9 ARID5B FLRT2 RFLNB TCEAL1 CNN3 MAMSTR TRIB1 MAP3K8 MEF2C CELF2 CD55 ICOSLG NALF1 SH2D3C ELL2 GIMAP7 SOCS6 TMEM88 ATP8B1 GPR146 CBR3

Column: supp_gku1036_nar-02136-v-2014-File011.xls-D_GROvsRNA-Seq-Unnamed_0
Caption: SUPPLEMENTARY DATA
Genes (158): CDK2AP2 NDRG1 FOXS1 SELENOK DNAJC3 RELB H2BC14 HIVEP2 C2CD4B SYNM TMEM50B NDUFA1 HOXA10 PER1 PODXL TAS2R30 SPRY4 RNF144A CNKSR3 NT5E TGFB3 VSIG2 PDIA6 AQP3 PPIB SDF2L1 MYZAP GJA4 PPFIBP2 RCAN1 RASD1 FAXDC2 MYCN ZCCHC12 ISG20 LHX6 ZNF668 HLX A2M KITLG VCAM1 CXCR4 PDIA4 ST8SIA4 ESM1 RALGAPA2 ITGAV XIRP2 TRIML2 PMCH CXCL11 HSPA5 SOCS6 PCDH19 FICD PDIA3 HS3ST1 SLC12A2 GIMAP1 TRAF1 TCIM DUSP10 ICAM1 CEMIP WNT9A FOS HSP90B1 ARHGAP20 DNAJB11 CXCL2 PLPP1 EHD3 CD55 SELE HERPUD1 KHDC1 NUAK2 DKK3 PLLP EGR3 IGFBP3 ADAMTS4 AQP1 MLF2 NEK10 TMEM81 RND1 CD200 DKK2 F3 PRR16 NDRG4 CPXM2 GCOM1 ZBTB9 DDIT3 SH2D3C NOS3 FBXO43 SEMA3G VSIR UACA GARIN4 HDAC9 CCL2 SEL1L PRDM1 XBP1 EGR1 KIF19 SOD2 CXCL3 C17orf107 PLVAP SULF1 EGFL7 H2BC9 CXCL8 PDGFD TNFAIP3 ADAMTS1 MMP10 TMEM107 TIMP3 NR4A1 NR5A2 TNFSF10 NALF1 VPS37D ADAMTS9 ETV1 HEY1 DOK5 LRRC24 GLUD2 SSR3 MAMSTR PTGS2 HBEGF FKBP2 WFIKKN1 MEF2C SNCAIP PTCH2 LRRC8B PGF DNAJB9 LBH ARID5B SEMA6D NAB2 CHAC1 ACSM3 PAPLN STC1 MANF SLC6A6 TFPI2

Column: supp_gku1036_nar-02136-v-2014-File011.xls-D_GROvsRNA-Seq-Unnamed_2
Caption: SUPPLEMENTARY DATA
Genes (154): ZBTB9 PCDH19 ACSM3 FKBP2 GJA4 SEL1L NALF1 PRDM1 STC1 CXCR4 NDUFA1 SLC12A2 SSR3 IGFBP3 MMP10 NOS3 SULF1 SELENOK F3 TNFAIP3 NEK10 RELB HBEGF C2CD4B CEMIP FICD WNT9A KHDC1 TGFB3 AQP1 MYCN ZCCHC12 DKK2 TFPI2 TRIML2 ISG20 CD55 SPRY4 PRR16 PDGFD WFIKKN1 SH2D3C PDIA6 MEF2C HSPA5 CHAC1 CXCL3 DOK5 ADAMTS1 NDRG4 RND1 GIMAP1 PPFIBP2 ESM1 TIMP3 VSIR SYNM FAXDC2 NAB2 UACA SDF2L1 TMEM107 PPIB GARIN4 MANF FBXO43 HIVEP2 CXCL11 RNF144A ARID5B LHX6 DNAJC3 CDK2AP2 DNAJB11 TAS2R30 SLC6A6 GLUD2 SEMA3G ADAMTS9 DNAJB9 FOXS1 PLVAP PMCH ETV1 CXCL2 TMEM81 HLX CXCL8 KITLG DDIT3 EGR3 PDIA4 ICAM1 NUAK2 HOXA10 PAPLN ARHGAP20 EGFL7 HS3ST1 HSP90B1 RALGAPA2 VCAM1 EHD3 TNFSF10 PDIA3 AQP3 SEMA6D NDRG1 A2M DKK3 ITGAV HERPUD1 XIRP2 MLF2 LBH SOCS6 PLPP1 PGF VPS37D SELE EGR1 HEY1 NT5E TRAF1 TCIM CD200 NR5A2 ADAMTS4 CCL2 GCOM1 CNKSR3 CPXM2 MAMSTR PER1 LRRC8B PLLP RASD1 VSIG2 PTGS2 ZNF668 ST8SIA4 TMEM50B PTCH2 SNCAIP KIF19 HDAC9 DUSP10 LRRC24 FOS XBP1 NR4A1 C17orf107 RCAN1 PODXL

Column: supp_gku1036_nar-02136-v-2014-File011.xls-E-Pausing-Unnamed_1
Caption: SUPPLEMENTARY DATA
Genes (70): CXCL8 LRRC8B HERPUD1 DKK3 DDIT3 SDF2L1 HSPA5 SPRY4 RND1 ITGAV PDIA3 CD55 XBP1 MEF2C PDIA6 RCAN1 NALF1 F3 GLUD2 SOCS6 PLPP1 SLC12A2 CNKSR3 CXCL2 UACA RALGAPA2 DNAJB9 PER1 SSR3 SEL1L MLF2 CHAC1 TMEM107 SELE CDC14A CCL2 SELENOK CXCL3 NT5E NUAK2 TFPI2 SNCAIP NDUFA1 GARIN4 RELB HEY1 ARID5B SOD2 PDIA4 DNAJB11 ADAMTS1 HSP90B1 PTGS2 FICD ICAM1 PPIB NR4A1 CDK2AP2 VCAM1 KITLG SEMA6D TMEM50B MANF SULF1 DNAJC3 FKBP2 HBEGF TRAF1 PAPLN TNFAIP3

Column: supp_gku1036_nar-02136-v-2014-File011.xls-E-Pausing-Unnamed_3
Caption: SUPPLEMENTARY DATA
Genes (68): HEY1 TMEM107 TNFAIP3 CD55 SELENOK DNAJC3 PTGS2 CCL2 DNAJB9 RALGAPA2 ARID5B MANF NR4A1 ADAMTS1 CXCL2 FKBP2 SSR3 PLPP1 SULF1 PDIA3 SPRY4 UACA NUAK2 RELB TFPI2 F3 TMEM50B FICD CXCL8 XBP1 RND1 MLF2 SLC12A2 PAPLN KITLG NT5E HERPUD1 CHAC1 HSPA5 PDIA6 SDF2L1 SEL1L SEMA6D CDK2AP2 CDC14A DDIT3 PPIB PER1 RCAN1 GLUD2 VCAM1 CXCL3 DNAJB11 LRRC8B SNCAIP SOCS6 NALF1 TRAF1 DKK3 PDIA4 MEF2C HSP90B1 SELE GARIN4 ITGAV ICAM1 CNKSR3 HBEGF

Column: supp_gku1036_nar-02136-v-2014-File011.xls-E-Pausing-Unnamed_13
Caption: SUPPLEMENTARY DATA
Genes (142): DSEL HERPUD1 PLAT NR4A3 IDI1 CNN3 COL5A2 PTGS2 HBEGF CCL2 EME2 HES6 DNAJC3 HSPA5 SLC39A14 CDK6 IRF1 PDE4D PKIG DKK1 CNKSR3 NFKBIZ EIF2AK3 CAV1 RNF122 GP1BB GPR176 TCEAL1 KRTCAP3 AMIGO3 NFIL3 ITGB8 STX11 ATP8B1 ARID5A CEBPD PER1 MRC2 CDH13 IL32 PPIB RALGAPA2 TGFB2 HYOU1 ICOSLG MAP3K8 SYVN1 MANF VEGFC DUSP1 GPX3 RELB PDIA6 NR4A1 DNAJB9 RCAN1 SEL1L PDIA4 SCYL1 KITLG NFATC2 TNFAIP3 KCNJ2 RASSF8 SERPINB2 ICAM4 STC1 HSP90B1 C2CD4B CBR3 NRCAM TMEM88 CXCL1 LRRC8B SLC17A5 SSH1 DKK3 MALL EGR1 ATP2B1 ELMO3 SDF2L1 FOSL2 SLFN11 SELE SCO2 CELF2 F3 ELL2 CRELD2 ADAMTS1 H3C3 NFKB2 ADGRL2 VCAM1 NOCT ADAMTS9 CDC14A ICAM1 DDIT3 TMEM50B DNAJB11 ZFAND2A CITED2 NID2 HAGH ABHD2 HIVEP2 NR4A2 PDIA3 SELENOK NEDD9 RND1 CRELD1 RFLNB NAB2 CXCL2 SLC12A2 TRIB1 BMP2 SPRY4 HLX PLPP1 CXCL8 KLF4 PRDM1 SPSB2 ATP6V0A1 DUSP5 GBE1 TWIST1 ALCAM SLC52A2 RIPK2 SLC25A25 ARID5B CXCL3 SOD2 MEF2C REL SAMD4A GEM

Column: supp_gku1036_nar-02136-v-2014-File011.xls-E-Pausing-Unnamed_15
Caption: SUPPLEMENTARY DATA
Genes (139): C2CD4B HES6 CDC14A RND1 HERPUD1 EIF2AK3 GPX3 RFLNB NOCT CDH13 PPIB LRRC8B RCAN1 DDIT3 NID2 PRDM1 CBR3 HSPA5 TWIST1 NFATC2 HYOU1 HAGH KLF4 NFKBIZ NR4A2 NR4A3 ICOSLG BMP2 RELB F3 SEL1L STC1 CRELD2 PER1 NR4A1 PDE4D TCEAL1 SLC52A2 VCAM1 MRC2 TMEM88 ELL2 CELF2 SLFN11 SPRY4 DKK1 RASSF8 DUSP5 CDK6 MANF KITLG CCL2 SELENOK SLC39A14 CXCL3 SCYL1 SERPINB2 EME2 SLC25A25 CITED2 SLC12A2 MALL CNN3 MAP3K8 ATP2B1 ATP6V0A1 STX11 RIPK2 GBE1 TNFAIP3 NEDD9 PDIA6 CXCL1 IDI1 ARID5A PDIA3 GPR176 ADAMTS1 ELMO3 TRIB1 RALGAPA2 SAMD4A ICAM1 SLC17A5 COL5A2 IL32 ICAM4 DSEL ATP8B1 CEBPD SSH1 ADAMTS9 DNAJB9 ADGRL2 CXCL2 CAV1 DNAJC3 TGFB2 HSP90B1 PLAT PDIA4 ARID5B ZFAND2A MEF2C VEGFC PLPP1 PKIG TMEM50B SPSB2 FOSL2 NRCAM HBEGF ABHD2 IRF1 SELE AMIGO3 GEM HIVEP2 CXCL8 NFKB2 ITGB8 NAB2 SDF2L1 RNF122 NFIL3 CNKSR3 KRTCAP3 ALCAM DUSP1 EGR1 REL CRELD1 SYVN1 HLX GP1BB DNAJB11 PTGS2 KCNJ2 DKK3

Column: supp_gku1036_nar-02136-v-2014-File011.xls-E-Pausing-Unnamed_25
Caption: SUPPLEMENTARY DATA
Genes (21): SLC6A6 MYZAP NOS3 NDRG4 HS3ST1 TAS2R30 WFIKKN1 CXCR4 LRRC24 ZBTB9 EGFL7 HOXA10 VSIG2 GIMAP1 SH2D3C PGF H2BC14 TMEM81 MAMSTR ZNF668 GCOM1

Column: supp_gku1036_nar-02136-v-2014-File011.xls-E-Pausing-Unnamed_27
Caption: SUPPLEMENTARY DATA
Genes (19): WFIKKN1 NOS3 SLC6A6 GCOM1 TAS2R30 MAMSTR GIMAP1 ZNF668 SH2D3C CXCR4 NDRG4 HOXA10 TMEM81 HS3ST1 EGFL7 PGF VSIG2 LRRC24 ZBTB9

Column: supp_gku1036_nar-02136-v-2014-File011.xls-E-Pausing-Unnamed_37
Caption: SUPPLEMENTARY DATA
Genes (36): FAM124B MTUS1 CAVIN2 FIGNL1 RNASE1 LRATD2 STAT1 RALA ERLIN2 NR1D1 ZNF521 TNFSF10 CGNL1 CDKN1B PGF AGFG2 SIRPB2 GIMAP1-GIMAP5 CLDN7 SESN1 PTCHD4 TMEM255B ARHGEF28 GPR146 ABCA6 THSD1 LGR4 GIMAP7 CXCR4 GIMAP8 GIMAP6 FLRT2 CLDN5 GIMAP1 GJA4 NDRG4

Column: supp_gku1036_nar-02136-v-2014-File011.xls-E-Pausing-Unnamed_39
Caption: SUPPLEMENTARY DATA
Genes (35): CLDN5 TNFSF10 MTUS1 CAVIN2 CGNL1 GJA4 RNASE1 SESN1 FLRT2 TMEM255B ARHGEF28 CLDN7 ERLIN2 ZNF521 CDKN1B GIMAP1 PTCHD4 RALA THSD1 FIGNL1 ABCA6 NDRG4 AGFG2 NR1D1 STAT1 GIMAP7 SIRPB2 LRATD2 GIMAP8 CXCR4 LGR4 FAM124B GIMAP6 PGF GPR146

Column: supp_gku1036_nar-02136-v-2014-File013.xlsx-A_eRNA-Nearest_Ensembl
Caption: SUPPLEMENTARY DATA
Genes (2021): ADCK2 ELF2 TRIM28 TRIM2 ZBTB40 ZNF536 BMPR1B C5 CLTB RAB23 AMER3 NPR2 PFDN1 MDFIC ZNF778 HNRNPA1L2 LRRC70 SDHD SPRY2 ZFP36L2 PTPRK NDFIP1 FOXC1 SASH1 CXCL8 CXCL2 TEK NIPSNAP3A ANKDD1A RGMB SAV1 B3GNT2 SLC14A1 FSIP2 MAB21L4 GHSR SLC27A3 STX2 IRF2 AP4E1 LRRC30 ACTG1 SNX32 TMX3 KYNU ALDH8A1 KCNK2 SNX7 STMN1 EIF2AK1 CNEP1R1 NFIA SPRY4 RPRML MBNL2 DRC8 DUSP4 ZNF648 FAM117B PRTFDC1 IGFL3 SLC9A8 SECTM1 CMIP BCOR SP1 SEC24D ACO1 PFKP PRICKLE1 OTOGL UCHL5 CAST ATXN7L3B SYT14 TLE3 SLMAP EIF2AK3 CD83 ALDH1L1 BPNT2 XXYLT1 ZNF644 DACT2 FAM161A INSIG2 FAM135B CYTH4 CPOX CDKN3 HSPH1 SP4 CD180 RGS3 MMRN1 STC2 KLHL1 ERVV-2 AHR CTDP1 RFC3 RBMS3 SLC38A6 CHD6 SLC5A11 SLC26A3 ESX1 ARX IPO5 ERCC6L2 GYG1 KRAS PRR20A TBX18 CDH6 H2AC1 EIF2B2 NAV1 ANKRD7 NDST1 ETAA1 SARAF LTBP2 TLNRD1 METRNL TTC8 NAP1L1 KIF4B PKDCC NRXN1 CPM MICAL2 TSPAN5 SHANK3 SERP1 FAM135A APPL2 CD55 EMCN MMD RALGAPA2 MACF1 SRD5A3 CEP68 ANKRD33 PEX2 GNS MEF2A MKNK2 METTL15 PRSS22 SESTD1 CLDN14 EPHB2 CRYAA TUSC1 PPP1R3A ABR GADD45B PRR14 LMNB2 SSBP3 PMFBP1 GABRE CXCL12 NDRG4 PIGY SCMH1 RABAC1 HLA-DOA DENND6A CFAP161 PRELID2 VIT MCHR2 SCG2 PNMA2 FGF2 USP25 JUN TLE4 ANXA6 NRP2 CTNNB1 BCL2 SLC40A1 MTHFD1L NAA16 LIAT1 TRIO SLC16A5 ANO1 MFHAS1 FOXD1 ZBTB32 C16orf95 DHFR2 MMP13 H2AP JAG1 AGO2 C6orf15 SAMD9 THUMPD3 CDC23 DPYSL3 DDR2 CRYGN TNP1 OBI1 CHST5 FGF1 ARIH1 HORMAD2 ENC1 LY96 HMCN1 MAT2B CTAGE1 SWAP70 GNA12 NRP1 TFCP2L1 SNRK CD109 FBXL5 CCDC200 ZFP64 H6PD PDE4B PTPRM SIM2 HDGFL1 XPA VPS26C ZNF705A PHACTR3 TRDN SMOX DGKH GSDMC AP1S2 ARMC5 PPP1R1B LPIN3 MCTP2 HEY1 RNH1 CARD18 FAR1 SPTLC2 FKBP1A OR9A2 FSIP1 SPATA31H1 CDH5 THOC2 FLNB PLPP1 GLTP DRAM1 SAXO6 PREX1 CCDC85C C11orf71 NLK STIP1 CD93 SGO1 COLEC12 DLX2 EMC2 AREG MET ZNF629 DAOA DKK1 PCSK1 APCDD1 TCIM C1orf21 GALNT7 NHSL3 SLC25A26 SCN10A MRPS18A ZBTB5 TLE1 SLC2A11 LPP KLF6 OSGIN2 ALCAM SPOCK1 ZNF804B RNF180 PDP1 MAGEB10 TCEAL1 ABCC2 CUX1 SNX19 AK5 SDC2 ALDH1A2 AKT3 ADGRL2 CABLES1 CAVIN1 PHKB REG3G VRK2 TTF2 SEMA6B ZIC1 CALML3 FAM50B MAGEB18 SSTR4 ZDHHC7 SLC46A3 ADCYAP1 CD47 RLN2 OTOS TSPAN13 ROR1 TOX SLC25A43 DNMT3A ATG101 FOXJ2 MEDAG SP3 CRP WSB1 LRRC4C CEMIP2 AIPL1 CHAC2 OSBPL3 FAM9C ARID5A PRMT2IP KDM4C ACTL6A ARSJ P4HA2 ZFP42 KDR BBS10 SYNE3 PTPRJ RXFP2 CD200R1L B3GALT2 RHOT1 SELENOF KRT80 AMIGO2 SULF1 KCTD17 TPRKB NUDT7 ADRA2A NMUR1 LRBA CLIC4 SCEL C17orf67 TGFBR2 POMP SNRPN MCM10 PDHA2 TPD52L1 CDC42EP3 POFUT3 UGT2A1 PLCG2 ACKR3 CDC27 TSPAN15 SYPL1 ELN ATP6AP2 MAN1A1 STIM2 PYGL CTXN3 DDIT4L XPNPEP1 SNAI2 PITX2 SERPINH1 VAPA TMC1 PDCD6IP FAM124B CCDC190 SRGAP1 MYPN CAPRIN1 CDR2 POT1 NR5A2 RNF112 PRRC2C IRF2BPL QKI LHFPL2 DBX1 TM4SF18 PRR16 ZMYND8 RAC2 DIP2C CYSLTR2 KATNAL1 ING3 LIPC PTCD2 DAB2 VAV3 OCLN MOGAT1 TACSTD2 ST3GAL1 SLC12A2 CASP3 ZCCHC2 HAPLN1 TFAP4 CMAS GLCCI1 BCAS4 LMO2 GNE ASB4 IER3 TCF7L2 PHF10 TEF EXOC6 CCDC59 ENDOD1 ZNF800 PKNOX1 SPEF2 LRRC8D ZMYND11 AP5M1 RND1 NECTIN1 MAGEA4 CCDC83 EEA1 KLF2 BUD13 AACS UPF2 CX3CR1 TNFRSF10D ANXA1 TBC1D22A SAT1 SLC45A3 LDLRAD4 GATD3 GORASP2 ASGR2 SLC2A3 LMNTD1 GPD2 RPL39L APLN IL13RA2 USP12 CENPN CSF2 AMOTL2 ADGRL4 ME3 FXYD4 XAGE5 PNMA3 MFSD11 SOX4 HTR1D PXDC1 FLRT2 ITGB3 SPATA31D1 LRFN2 PNPT1 TSC22D2 RASSF9 PLCB1 HLA-E RNASET2 MYL10 SLIT2 NSMAF ENPP2 SOCS5 DGUOK CCNYL1 TNRC6A SPINK4 GOLGA8B BNIP5 BAIAP2L1 ARID3B PKIA OGFRL1 ZBTB7A GAP43 TRIM9 LEO1 MSTO1 NYX LFNG EFNA1 IZUMO3 MLPH SQOR SH3GL2 CLDN1 STOM COBL TTC7B SYTL4 CAMK2D LCORL TMED10 OTUD6A HS1BP3 NRG1 LRIG3 IFNAR2 TENM2 RAP1B ZXDA PAX2 MACIR IL33R CDC42EP1 ZNF486 CEP162 FOXD2 TIMP2 NDUFV2 SCRG1 SPSB1 AFF3 IFNB1 BOLA3 SHISAL1 CHRNA1 EPHA6 NUDT11 TENT5C EFNA5 COL12A1 INTU SLC38A2 ASAP2 IDO2 CDC42SE2 KIAA1671 NEK7 SHISA3 THSD1 LBR CD9 PCDH7 ACAA2 ARHGEF28 MAB21L3 SLC45A1 NOCT ZNF541 C1GALT1C1 FOXK1 SFPQ BMP6 ITLN2 RBPMS GRAMD2B GLRX3 RHOB LOX FSTL4 OSTF1 FEM1C SMCO2 BCL3 MYADM ZMIZ2 BTBD3 CCL1 DKK2 TINAG PLEKHO2 ECI2 NUDCD1 ANKRD50 NKAIN1 RAG2 CHSY3 HAO1 INHBB EZH2 GSE1 ANKRD55 FBN2 CFAP300 FOXP1 AMOTL1 ADGRF1 COA6 SEMA3A WWC3 TMEM244 SPP2 DNAH6 PRELID3B PYDC2 FRZB VPS54 RAI14 HMGA1 SLC12A9 SLFN11 TNFSF9 SRP9 ETS2 ZEB1 SPINK5 AKAP9 ETS1 BMPER ABHD12B PDGFA PSD2 MELK GSDMD JADE1 CEBPB ZNF565 BDKRB2 TBC1D1 CDH20 SLC1A3 EPAS1 FAT3 LRP1B FGGY NEDD4 TLR4 FMN1 GAB2 STOML1 IFFO2 RRAGB STK11 TRMT9B SNX2 IL15 NTSR1 FZD8 AKAP11 APOB GLI2 ARL4A TSPAN9 FTH1 VPS13A DYNLRB2 RERE ADAT3 LRRC32 PCNX1 WASF2 PCDH18 PLA2G6 SERPINB2 TMIGD1 TRPS1 OASL NUP160 TYW5 CPT1A RGS9 GCNT1 ABCB5 GADD45A IER2 UNC5CL MATR3 PRSS55 DNAJA2 FAM171A1 RNASE2 TEX46 CLEC4A TSPAN18 OSBPL11 PRICKLE2 SHROOM1 FOXN3 PLAT TMTC3 ADAM23 MCM5 SGK1 LBH FGFBP1 TRMT2B BICRA CBLB FBXO11 WLS STK39 APTX FGFRL1 NRGN EEIG1 CCN2 CTDSP2 ABRA USP54 TANK LARP1 NEB TIPE3 FRMD6 SERBP1 ITPRIPL2 SAMD13 PCDH10 CHD3 PARP16 TREH RHOH SOX21 DNAH5 SEPTIN9 PCDH17 HSD17B12 OR4D9 SLCO2A1 NT5E SLC47A2 MYH9 TPP2 MKKS CEP19 RAB40AL RNF138 PVALB SLIT3 BMAL1 ROBO1 ZMYM1 RERGL NUDT14 VEGFC KANK1 PLET1 BCORL1 RGS21 KLF3 WDR49 BTG2 ADAMTS18 LIPG MTDH LRRC75A SOCS6 LRFN3 HLF KLF15 PPP4R1 SCUBE3 ICE1 MTCL1 KCTD15 COL5A2 EFNB1 RAB3GAP2 EID3 TOB1 PLPP3 TLR5 SUN1 TMCO5A RAB27B MEIS2 DNAJB12 AGFG2 PSAT1 RRAS2 GXYLT1 S100A10 TMEM212 NYNRIN FGD5 COMMD10 PRKCE DDIT4 PLSCR4 SAMD5 RARB ANKRD1 C7orf25 DMRT1 RIPOR1 EPHB3 RFX8 PIM1 ASH2L TXNDC2 ZNF32 DOCK6 RHOBTB1 SLC6A6 NUDT5 CDC50B VIPR1 LRMDA COL8A1 DOCK10 CEP126 SKIL TMEM164 TKT FBXL7 MAP3K7 PPP1R3C PRRX1 CNKSR3 PLIN2 CLPB ARAP3 RUNX3 ADO MRPS28 FOXA1 TOP6BL METTL4 FOXA2 ESM1 COL11A1 SHCBP1L PRSS54 ENSA RPS27A DNAJC12 SMC2 LRATD2 HACE1 SLC20A1 OR6M1 CD34 BIRC6 NDUFB11 BEND7 ACTB RNF19B MYCT1 TTC29 CDIN1 CAMSAP2 DYNC1H1 RAPGEF2 STMN2 GASK1B LINGO1 CPEB4 QTMAN ZNF532 WDR75 SPTLC3 CWF19L2 MYH15 PPP1CB DMRTA1 PALMD INO80D ID3 DCBLD2 PTGFRN NANOS2 PLPPR4 ACP6 GRB10 C5orf15 VGLL4 SLC30A5 VPS53 TFPI MFSD1 PRRG1 RGPD1 TUBA1A ATE1 IPO8 SPG7 SPOPL AKTIP ZMAT1 CDH2 TMEM47 ADCY7 TMTC1 ITGB1 PLS3 POM121L12 CIBAR2 TSC22D3 GOLPH3 ELFN2 FBN1 AZIN1 MBL2 GBE1 FZD9 TBX3 SMARCD2 SOCS2 CCND2 RBM47 MBNL1 SMU1 CTBS KLF4 MS4A6A HDIP1 CST4 CDK17 LAMP2 IFNGR2 TAX1BP1 CPNE8 SULT1B1 L3MBTL3 ZNF639 STK26 KLHL29 LTA4H OTUD4 SFRP1 CDK5RAP3 C2CD4A ICOS LIMA1 POMGNT2 CCDC57 NPAS3 KLF5 HMHB1 TEX44 SCAF8 SOWAHB GRAMD1B KLHL13 TFAP2C GJA8 NUDT12 CLDN24 ARAF MYOZ2 ASB7 CCDC86 DESI2 TBCC EHBP1 ST6GAL1 SEMA6D ANAPC4 LDLRAP1 CCN1 PEDS1-UBE2V1 NR4A2 TPM1 THBD NRIP1 EYA3 DNAJB6 GFPT1 ZNF267 RAP2A EPHA2 SMAD3 POP1 COQ2 SLC25A13 ABCA1 GUK1 C16orf78 CRTC3 PEG10 DUSP1 GFI1 PPP2R5A ARHGAP32 WDR1 SERPINE3 MAP1LC3C ZFAND6 GIMAP5 USO1 SPCS3 PRNP CLXN SPAAR RRP12 SIM1 GLS GTF2E1 MAP4 KLF11 ANXA10 KIAA0040 ZBP1 INPP4A CCDC112 GNG11 TYRO3 MOBP SPTBN1 RNF114 CYB5R3 CEP250 FRYL ITPR2 CDKN2AIP BCKDHB SLAIN2 SMIM15 C6orf118 HVCN1 NAT2 C4orf33 CD70 NDRG1 C1orf159 HMOX1 DUSP10 CFAP126 ARHGAP5 FOXN2 NEUROD1 KCNE3 EED ARHGAP28 ZNF217 ITGA6 SLC26A4 COL5A1 GADL1 PROX1 ARID5B C12orf71 MMP8 DGLUCY HMGA2 CAVIN4 FAM174A SLC22A23 LOXL4 RASD2 VCAM1 ABCA8 SETBP1 KLF9 SIGLEC15 STMND1 UBE2D2 PTPRD CREB3L1 GLDC LEMD3 DENND4A DDX18 WSCD1 RC3H1 CSNK1A1 GPR39 TCEAL9 PTPN18 ZFAND3 EBLN2 ZSWIM5 MARCHF11 RAP2B KLK15 ARMC9 EFNB2 PKN2 PROKR2 ATP8B4 NEGR1 EDN1 LRRC74A ATP1B3 MRPL1 FAT1 PABPC1 PRDM7 PRPF38B HIPK3 PLEKHG6 AKR1E2 SLC39A8 CHSY1 UBAC1 GRHL2 RDH14 CDK1 ATP11C ZNF449 GARIN1B PIK3R4 PIGT ADAMTS6 PTGER4 ABHD16B C9orf50 ADGRL3 UMODL1 TWSG1 SHCBP1 SAR1A IGLL1 PHB1 SLC39A10 ZNF77 CELA3B ADIPOR2 SMAD4 CDC42BPB LUZP2 SOX17 JCAD EPS8 DYRK1A TIMCC TMEM170B SEPTIN11 CDCP1 CAVIN2 TRANK1 FBXW7 CHST11 MGST2 RAB40A SHC4 NEK6 ADAMTS20 NAB1 HAAO C5orf46 RGS17 SOX2 PTBP1 SLC8A1 PLOD2 SMIM20 KCNJ1 EPM2AIP1 SPTSSA TMEM200B LDB2 IGIP CALCRL PRKCA MAP10 NEK2 ARHGAP20 TOP1 PLA2G4A MTAP SERP2 ABI3BP STMN4 GNPNAT1 PIK3R1 CMPK2 SORBS2 PCK1 BNIP3L RGS4 SLC35F6 ATP1A1 SIRT5 C1GALT1 TRAPPC9 FAM156B SLC20A2 PICALM CCNA1 HMG20A ITPR3 PTK2 ERGIC1 PDLIM5 SEMA6A ECHDC3 RGS1 FGF18 GIMAP4 ACSM6 SMAD6 ARMC3 CBX4 INSC RD3 YWHAG CLDN23 CNOT6L LAPTM5 SFMBT1 GIGYF1 ANKH SNX27 CLN8 STAC SMS LDLR PDHX AP1G1 FYN SLC16A11 HMGN5 PRSS23 SLC1A1 MN1 CTHRC1 SRP54 FLT1 STRA8 EIF5 TRAM2 TBC1D15 ZNF682 TBC1D8 PDE10A HNRNPF B4GALNT4 TMEM17 TMEM181 TRHR TRIM29 RBMS1 EML4 ZFPM2 MSRB3 EOMES RP1 POU1F1 BMP2 ANXA5 ZNF438 YTHDC2 UBE2Q2 COL3A1 DEFB136 KLF10 NCKAP5 UTRN BMP10 DOCK9 KCTD8 TNFRSF21 GCNT4 FAT4 TNFAIP3 CLU UNC5D CTSL MDGA1 AP2S1 VIM ZBTB20 SRGN EVI5 PPCDC SLC27A6 KCNA4 P2RY2 SDC1 BPGM PRKD3 HERC1 ZNRF2 RFPL4B FGD1 TNS3 CCN6 TRPC7 ZNF730 RGS10 HSPG2 PRDM1 SLC19A1 NDUFS5 PRDM5 MCFD2 CEP120 RB1CC1 CHST12 RTN4 MOSPD1 POLD3 ANKRD62 TRIB1 CA4 ANKRD30A NFE2L3 ELOVL1 IGFBP3 VAPB ZMAT3 NPY2R ACYP2 IYD GSG1 LHFPL7 LAP3 MRTFB NEURL3 UNC5B IRF2BP2 SMCO1 YWHAH SRPK2 BEX3 DUSP5 RPA4 FOXB1 MOG OXGR1 EBF4 NOTCH4 ADAMTSL1 RESF1 STAB2 COL4A1 FAM241A SLC38A4 NMBR PLAC8 TUBGCP3 CD2AP FOXL1 KHDRBS1 PPP1R12A PITRM1 ZNF608 NCOR2 NEDD1 PRXL2B ANKRD10 LONRF3 PARD3B STXBP1 PIWIL4 MRAP2 EGLN3 GMPR PARK7 SRSF10 RAB33B CCDC8 UBE2U POC1B LRRIQ3 KRT78 ARHGAP31 FBXO32 MRPS30 FERD3L LCMT1 MYO1B F2RL1 NCOA1 CIMAP1D LRRC15 IER5 ZNF684 JPH3 MYEOV ABCB10 ST3GAL6 SLTM CNIH3 CLEC14A LIPF TNFRSF11B TM4SF1 TRAFD1 COL6A1 FCHSD2 MPZL2 IL6 FOS ACTR3B FAF2 SETD7 COL18A1 CDYL ATF3 HPCAL1 MECOM PROC EPHA4 C2CD4B PABPC4 LSM14A SYNPO LMX1B ZNF557 TBX15 SCCPDH BRSK2 SYTL2 RPL29 MAFK STPG2 SULT1E1 SERTAD2 ARHGAP35 RAB2A CMTM6 PMEPA1 GPR132 ARHGAP27 FASLG CPN1 TM4SF20 QSOX2 GOT2 MRTFA PAK1 TSEN15 SRRM3 IGSF23 LLPH RND3 TNS4 UBE2E1 NACA2 NNMT FOXI1 FOXL2 ITGAV CWC27 GARNL3 ARPP21 LAMC1 PCDHB2 PTHLH SBNO2 PAGE2B ZNF521 ZNF706 RIC3 ERRFI1 PMP2 CP IBTK HNRNPR LRRC37A SPMIP3 TMPRSS15 RALYL ADGRE5 CT47B1 ZBTB35 RUNX1T1 DNAJC13 WEE1 C12orf75 SOCS3 CCDC179 CNOT11 TAGAP RAB7A CCNI ZSWIM2 RNF144B OSTC PTPN1 NRG3 AGL PCIF1 TNFRSF11A UGP2 SPIN1 HSPA9 DMBT1 SIPA1L2 NT5C1B TSN WAS ZNF185 DHX15 HERC6 PDK4 SNX6 ULK4 SIGLEC6 C1orf53 ATP11B MYSM1 CTSC MXI1 TFAP2B GHITM TMEM106B MIS18A ZC3H12C HABP2 CD200 GRAMD4 ITPRIPL1 AHCYL1 DHX35 ATOH1 FAM180A MAP3K10 EMP1 LACTB CFL2 FTMT NR2F2 CAV1 ALDH1A1 FAR2 CLINT1 YWHAQ CCSER2 NFKBIZ ZRANB1 VXN NCOA3 TMSB10 RAB3IP TAS2R16 ATP6V1G3 NFKB1 MC4R BANP ARID1B NDUFB4 TMEM98 PRSS48 HECW1 GJA1 DDX10 RNF38 CGGBP1 STOX2 OTC EFCAB10 SNAP23 LAMC2 ZSWIM6 RMI1 SEMA4F REEP3 ZNF396 FZD1 BANF2 ADI1 ECT2 NHSL1 LGALS3 RPS14 CLASP2 MTX2 MYBL2 WBP2 WNK1 NMI OR2K2 FJX1 RPL10L CTSZ PTGS2 INPP1 MYRIP KLHL8 CRIPT PTP4A2 ARHGAP12 TARBP1 DPYD SUSD2 DPP4 PIEZO2 LYZL2 CYB5B RMDN2 GRIN1 PDLIM1 CD44 SLC7A11 GRHL3 TNIP2 EIF2S2 MTURN AVP NPNT BBS5 POSTN ITPRIP CERK STOML3 BCAR1 COL1A2 KLF7 CDR2L LYST FSCN1 GATA3 CAMK2G PSEN2 EPHB4 SSR3 DRGX ELF1 TGIF2LY QPCT SHISA9 STARD13 CNTN4 MGAT4A RREB1 CCL2 PLSCR5 PTPRU PLK4 LIF ZNF846 DNAH7 DEGS1 CDCA7L HINT3 CDC42EP2 TSKU ADRB1 METTL27 NPAS2 ARHGAP26 MMADHC FFAR4 SPRED1 ETV4 NTN4 ZC3H15 CHRD C3orf49 ENOX1 FZD5 RIN2 OR9Q1 KCTD12 S1PR1 ANAPC1 FREM3 TMEM62 SEMA4B RHOJ PGBD4 UBASH3B EIF4G3 TCP11 SNX9 RAB17 STAM2 PRDM8 RBFOX2 IL5 NUF2 OR1D5 ARSI BMP4 PPP1R35 SMYD2 LYZL1 XIAP ZNF227 GPCPD1 IFNGR1 XPO1 IMPA2 PSMG1 KBTBD8 PELI2 ZFP36L1 ARL4C ZFHX3 MPPED2 TNFSF11 CBX7 VWF GATA6 ASIP ODF1 LSM6 CORO2B CXCR4 ZNF518B EXTL2 SEMA3D PCMTD1 SCOC NFKBIA CCDC80 COPS2 CIMIP1 SMAD2 TMEM174 EEF1E1 MYOM2 ATF7IP PLXND1 SERPINE2 KIF5B ITGA5 EPHX1 EFCAB14 WNK3 CCDC91 TMCC3 SERPINB1 COL15A1 PDIA4 SORL1 SMARCA2 TRAK1 SP7 KCNE2 FGFBP3 SUCNR1 UBR2 USP4 HNRNPLL SNX18 MPP7 RIOK2 DCAF4L2 UAP1 PTGS1 ASAP1 DUT ETV3L SLC7A7 RAB11FIP5 CCNG1 MSN RGS18 GLIS2 SPAG9 ANO3 PTMA PPP1R36 STK38L PREP WDR26 SHQ1 COPB1 INSIG1 TNRC6C KRR1 AMOT SYNM TNFRSF1B TPK1 FABP6 PROSER2 KICS2 DTNBP1 FAM133A ST18 XIRP1 ZNF704 SOX5 OXR1 MFAP5 VPS41 BLTP1 B4GALT5 CCND1 KLHL4 FRMD3 LRRFIP1 CALM1 AGAP1 DUSP6 ADGRG6 PPP3R1 PGM2L1 CHKA SLC4A7 LCA5 CDH23 NXT1 MED30 SLC17A3 SLC35G2 NMD3 SF3B1 TSPAN14 FH RGS13 ARHGEF26 DNM1L HSD17B4 MEGF10 TCEAL4 PHF20 PCDH1 AP3M2 DCN COX7A1 UTP23 SOX12 TECPR1 ADAMTS7 ERI1 LMX1A TM6SF1 UCN3 ITPRID2 CDK2AP1 LATS2 RALBP1 FGFR3 PLA2G3 CHMP4B METTL2B DIPK2A ACVR2A LUZP4 KITLG MTIF3 KCNU1 ABLIM3 UBE2E3 VAT1L SOCS1 NOVA1 HSPB8 MAFB TUBB2A PMAIP1 BBS12 ZNF853 USP10 SMKR1 POGZ ACTBL2 GAPVD1 TIPE1 CTLA4 TULP4 PRR5 GDF11 PFDN4 MYO18A GPRIN3 IRAK1BP1 SLC16A14 PURG TINAGL1 MRPL33 P2RY1 DDX3X FBRSL1 AKAP13 CSNK1A1L TUBB6 DDR1 HOMER3 C1orf87 FGD4 POMC NUP153 CDYL2 MED4 TMEM100 DACT1 FAM181B FCHO2 CEP78 EDN2 SLC17A6 CHD7 SDE2 NR3C2 SEL1L3 OXA1L GFRA2 TENM4 AGR3 HS6ST1 DKK3 MTSS1 NTRK2 RFPL3 GGTLC1 RPE65 SNAI1 ELOVL5 TMEM64 CALD1 PLSCR2 ZFAND2A MNS1 PAM LIMCH1 TNNT3 FBXW11 EPC1 RIPK2 MEOX2 PLK2 DLG1 SMAD7 UBE2H TET2 DGKB FN1 WBP4 OXSM CTSB SVIL KLF13 CSNK1G3 C8orf48 SPARC TNKS SALL4 MYO3B ADTRP CELSR1 TNFSF10 EPS8L3 IRGC NRROS RNF4 TACC1 KCNJ15 PABPC4L TMEM144 HYI ACTRT1 XTBD1 SEPTIN8 MANEA CDS2 TRIM69 E2F7 PWWP3A PRP4K FAM3C KCNN2 CHRM1 SPANXC FNDC3A PSMA6 SERPINE1 TRAPPC8 MPDZ ATP8B1 BDH1 CPEB2 NUAK1 SOST IPO7 MADCAM1 ATP23 UACA ATXN1 TSPAN2 CLEC3B BATF3 ARL11 EIF4A2 INCENP GJB1 GLRX MCHR1 GNPDA1 CBR4 VCL MGAT5B NOX3 RYK SNAPC1 ITSN2 NTAQ1 GJA3 NOAZFP DAB2IP RILPL2 GATAD2A ASB9 MAMDC2 KL TAF1B PGRMC2 LYPLAL1 MMUT RAB31 PLXNA2 EPHA7
